Paper: PMC9800599
Source: Rummagene, which extracts columns of genes from supplementary tables. Genes are given as human symbols even where the study used another organism, and not in the table's order.

Column: Table_1.xlsx-Sheet1-Unnamed_2
Caption: metastases from the NET. More results of immunohistochemistry are shown in Figure 4 and **Supplementary Table 1**  Click here for additional data file
Genes (12): CD274, EGFR, ERBB2, MLH1, MSH2, MSH6, NCAM1, PDPN, PECAM1, PMS2, SSTR2, TP53
